Paper: PMC11997951
Gene lists read by software from the paper's tables and supplementary files (Rummagene). Names were converted to human gene symbols, whatever the organism studied; row order is not kept.

Column: an4c04637.nxml-Table_1-Antibody
Genes (6): AIF1, CCL2, IL18, IL6, SOD1, TMEM119
